Source: Rummagene, which extracts columns of genes from supplementary tables. Genes are given as human symbols even where the study used another organism, and not in the table's order.

Genes (19): IFNG, IL13, IL4, TBX21, TNFRSF18, IL1A, IL10, GAPDH, IL6, GUSB, HLA-DRB1, CTLA4, ICOS, CD40LG, LTA, ICAM1, IL17A, IL2RA, IL9
Column: jciinsight-8-162978-s022.xlsx-Raw_data_for_Figure_7_Table_1-Unnamed_0

Paper: PMC10795828
